Paper: PMC8050343
Source: Rummagene, which extracts columns of genes from supplementary tables. Genes are given as human symbols even where the study used another organism, and not in the table's order.

Column: Table_1.docx-0-symbol
Caption: genes correlated with CCT2 expression (Pearson |R|>=0.4) were screened out (n = 140) ( **Table S1**)  Click here for additional data file
Genes (140): ACTL6A ARL6IP1 ARMC1 ATAD2 ATP5F1B ATXN7L3B AURKA AZIN1 BIRC5 BRIX1 BTF3L4 CACYBP CAND1 CBX7 CCNB1 CCNE2 CCT2 CCT4 CCT5 CCT6A CCT7 CCT8 CDC25C CDC6 CDK1 CDK4 CPSF6 CS CSE1L DCAF13 DENR DERL1 DKC1 DNAJA1 DSCC1 EIF2S2 EIF3J ELOC ENOPH1 FBXO45 FKBP4 FRS2 GID8 GINS1 GLO1 H2AZ1 HMMR HSP90AA1 HSP90AB1 HSPA9 HSPD1 HSPE1 HSPH1 KANSL2 KIF18A KPNA2 LEMD3 LLPH LMNB1 LRPPRC MAD2L1 MAPRE1 MCM4 MDM2 METAP2 METTL1 METTL2A MRPL13 MRPL42 MRPS23 MRPS35 MTCH2 MTFR1 MTHFD2 NCAPG NOL11 NOLC1 NPM1 NUDCD1 NUP107 PA2G4 PAICS PAIP1 PARPBP PCMT1 PGK1 PNO1 POLR2K PPAT PPIL1 PRELID3B PRIM1 PRKAG1 PSMA6 PSMD10 PSMD12 PSMD14 PTGES3 RAB21 RAB3IP RACGAP1 RAD21 RAE1 RAN RARS1 RPAP3 RPN2 SET SLC35E3 SPAG5 SQLE SRP54 SRSF1 STIP1 STRAP TARS1 TATDN1 TBC1D15 TBK1 TCP1 TIMELESS TIMM17A TMED2 TMEM70 TMEM97 TOMM70 TOP1 TUBA1B TUBA1C TXNRD1 UBE2N UBE2V2 UTP18 UTP23 VBP1 VDAC1 XPOT YEATS4 YWHAB YWHAZ
